Paper: PMC8324777
Gene lists read by software from the paper's tables and supplementary files (Rummagene). Names were converted to human gene symbols, whatever the organism studied; row order is not kept.

Column: 41419_2021_4026_MOESM1_ESM.docx-0-Gene
Caption: Cat. No. R123-01. Subsequently, the mixed reaction solution composed of cDNA, corresponding primers (Table **S1**)  Table S1
Genes (21): GNG12 CTNNB1 GAPDH RRAS2 TGFB2 PIK3CD BIRC5 FOS ADCY1 MYC JUN EGFR RHOU FGFR1 DEPDC1B CCND1 MAPK1 PIM1 FZD1 MAPK9 TGFBR2
